Gene lists read by software from the paper's tables and supplementary files (Rummagene). Names were converted to human gene symbols, whatever the organism studied; row order is not kept.

Genes (1659): AARS1, ABCA1, ABCA2, ABCC3, ABHD3, ABHD4, ABR, ACADVL, ACAT2, ACER2, ACLY, ACSL1, ACTA2, ACTB, ACTG1, ACTR3, ACVR1, ACVR1C, ADAM15, ADAM28, ADAM32, ADAM9, ADAMTS6, ADAMTSL3, ADAR, ADCY1, ADCY6, ADGRA1, ADGRA3, ADGRE5, ADI1, ADM, ADSL, AEBP2, AFDN, AFF4, AFG2A, AGAP1, AGFG1, AGPAT1, AGRN, AHCTF1, AHCYL2, AHDC1, AHR, AIP, AJM1, AK4, ALCAM, ALDH3A2, ALDOC, ALG13, ALMS1, AMD1, AMMECR1, ANAPC5, ANGPTL2, ANGPTL4, ANK1, ANKHD1, ANKRD10, ANKRD18B, ANKRD44, ANLN, ANXA2, ANXA5, AP1S3, AP3S1, APLN, APOBEC3F, APOBEC3G, APOL1, APOL6, APOLD1, AR, ARAP1, ARAP2, ARHGAP11A, ARHGAP17, ARHGAP29, ARHGAP31, ARHGEF10, ARHGEF17, ARHGEF2, ARHGEF39, ARHGEF40, ARID1A, ARL5A, ARL6IP1, ARLN, ARMC10, ARPC5, ARPP19, ARRB1, ARRDC3, ARSB, ARSI, ASAP1, ASAP3, ASF1B, ASPH, ASPM, ATAD2, ATAD3B, ATAD5, ATF3, ATF6B, ATF7, ATF7IP, ATG12, ATG2A, ATN1, ATOSB, ATP10D, ATP1A1, ATP2B4, ATP5MJ, ATP8A1, ATP9B, ATXN1, ATXN2L, AURKA, AURKB, AZIN1, B3GNT2, B4GALNT1, B4GALT6, BAG6, BAHD1, BAIAP2L1, BARD1, BAZ2A, BBC3, BBX, BCL6, BCL9L, BCOR, BCORL1, BHLHE40, BIRC3, BIRC5, BLM, BLOC1S6, BMAL2, BNIP3L, BPNT2, BRAF, BRCA1, BRCA2, BRIP1, BRK1, BRPF3, BRWD1, BRWD3, BTG2, BTN3A1, BTN3A2, BUB1, BUB1B, BUB3, BZW1, C12orf75, C17orf107, C1QBP, C1R, C21orf58, C2orf69, C3orf70, C5, C5AR1, C6orf163, C8orf58, CA11, CAB39L, CACNA1I, CALB2, CALCOCO1, CALM1, CALR, CAMK2A, CAMK2D, CAMTA2, CAPN1, CAPN2, CAPN5, CAPZA1, CASK, CASP3, CAV1, CAV2, CBFA2T2, CBFB, CBX3, CBX4, CBX6, CBX7, CCDC150, CCDC18, CCDC80, CCDC9B, CCNA2, CCNB1, CCNB2, CCND1, CCNE2, CCNF, CCNG2, CCNY, CCT6A, CD109, CD24, CD44, CDC25B, CDC27, CDC42SE1, CDC7, CDCA2, CDCA3, CDCA5, CDCA7, CDCA8, CDH19, CDIN1, CDIPT, CDK1, CDK2, CDK2AP1, CDK6, CDK7, CDKN1A, CDKN2B, CDKN3, CDON, CDS2, CDT1, CEACAM19, CEACAM6, CEBPD, CELSR2, CENATAC, CENPA, CENPB, CENPE, CENPF, CENPH, CENPI, CENPK, CENPM, CENPN, CENPP, CENPU, CEP128, CEP135, CEP152, CEP192, CEP55, CEP57L1, CEP70, CEP78, CEP97, CES2, CFDP1, CFL1, CHAF1A, CHCHD6, CHD1L, CHD2, CHD3, CHD7, CHD8, CHEK1, CHI3L2, CHIC1, CHORDC1, CHRD, CHRNA7, CHST3, CHST4, CHUK, CILK1, CIP2A, CIRBP, CISD2, CISH, CIT, CITED2, CKAP2L, CKS2, CLIC1, CLIP2, CLN5, CLSPN, CMBL, CMC2, CNKSR2, CNNM4, CNOT12, CNOT2, CNOT6, COL1A1, COL26A1, COL9A1, COPZ2, CORO6, COX7A2, CPEB2, CPEB4, CPT1A, CPTP, CPXM2, CRABP2, CREBBP, CREBRF, CRELD1, CRIP2, CRLS1, CRY2, CRYAB, CSF1, CSNK1G1, CTC1, CTDSP2, CTNNA1, CTPS1, CUEDC1, CXorf38, CYB5R1, CYB5R2, CYBRD1, CYFIP2, CYP26B1, CYP2R1, CYP4F12, CYP4F3, CYRIB, CYTH3, DAAM1, DACT1, DAG1, DAP, DBI, DCAF13, DCAF8, DCLK2, DDIT4L, DDX11, DDX23, DDX60L, DEGS1, DEK, DENND4C, DENND5A, DEPDC1, DEPDC1B, DEPP1, DESI2, DGKI, DHCR24, DHCR7, DHFR, DHX15, DHX35, DHX38, DIAPH3, DIO2, DISP2, DLGAP1, DLGAP4, DLGAP5, DMTF1, DNA2, DNAH8, DNAJB2, DNAJB6, DNAJC10, DNAJC16, DNER, DNMBP, DNMT1, DOCK11, DOCK9, DOK6, DPF2, DPF3, DRAM1, DROSHA, DSG2, DTL, DTX3L, DTYMK, DUSP1, DUSP10, DUSP16, DUSP6, DUSP7, DVL1, DYNLL2, DYRK1B, E2F1, E2F2, E2F4, ECHDC1, ECM1, ECT2, EDA2R, EDAR, EEA1, EEF1AKMT2, EEF1D, EFCAB14, EFEMP1, EFEMP2, EFR3A, EGLN3, EGR1, EIF2AK2, EIF2S1, EIF3F, EIF4A2, EIF4E, EIF4EBP2, ELF1, ELL, ELOVL5, EMC1, EMP2, EMP3, ENAH, ENPP2, ENPP4, ENSA, EP300, EPAS1, EPB41L1, EPB41L2, EPB41L4A, EPHB4, EPHX1, EPOR, EPS8L2, EPSTI1, ERAP2, ERBB2, ERF, ERFL, ERG28, ERI1, ERLIN2, ERO1A, ERP44, ESCO2, ESPL1, ESR2, ESYT1, ETHE1, ETV5, EVC, EVL, EXO1, EXT1, EXTL2, EZH2, FADS1, FADS2, FAM111B, FAM133B, FAM13A, FAM156A, FAM156B, FAM168A, FAM53B, FANCA, FANCD2, FANCI, FAT4, FBN1, FBRS, FBXO11, FBXO38, FBXO5, FBXW7, FCHO1, FCHSD2, FDPS, FDXR, FGD1, FGFR1, FKBP4, FLCN, FLG, FLT4, FLVCR1, FNBP1L, FNBP4, FNDC1, FNIP1, FOS, FOSL1, FOSL2, FOXK1, FOXM1, FOXO1, FOXO3, FOXO3B, FRMD8, FRY, FSD1L, FSTL3, FUS, FXR2, FYCO1, FZR1, GABARAPL1, GABPB2, GABRB2, GALK2, GALNT10, GALNT17, GAN, GAPDH, GAREM1, GARRE1, GAS1, GAS2L3, GAS6, GBA1, GBE1, GBP1, GCC2, GCNT4, GDF15, GGH, GINS1, GINS4, GIT1, GJA3, GLI2, GM2A, GMDS, GMFB, GNAI3, GNPTAB, GNS, GOLPH3L, GOSR2, GPC1, GPC6, GPCPD1, GPHN, GPI, GPR180, GREB1, GRN, GSTM3, GTF2A1, GTF3A, GTPBP1, GTSE1, H1-0, H2AC12, H2AC13, H2AC14, H2AC6, H2AZ2, H2BC10, H2BC5, H2BC6, H3C15, H3C7, H3C8, HACD1, HACD3, HAPLN1, HAPLN3, HAS3, HAUS8, HCFC1, HDAC5, HECTD2, HEG1, HELLS, HELZ2, HERC3, HERC4, HEXB, HIPK1, HIVEP1, HIVEP2, HJURP, HLA-E, HMGB1, HMGB2, HMGB3, HMGCR, HMGCS1, HMGN1, HMGN2, HMGXB3, HMMR, HNRNPA2B1, HNRNPAB, HNRNPD, HNRNPH1, HNRNPL, HNRNPR, HOPX, HP1BP3, HS1BP3, HS6ST3, HSD17B11, HSD3B7, HSF1, HSP90AB1, HSP90B1, HSPA1A, HSPA4L, HSPB8, HVCN1, HYPK, IARS2, ICAM1, ICMT, ID1, IDI1, IER5, IFI35, IFI6, IFIH1, IFIT1, IFIT2, IFIT3, IFNAR1, IFT57, IGBP1, IGDCC4, IGF2R, IGFN1, IKBIP, IL17RA, IL18, IL6ST, ILF2, ILRUN, INPPL1, INSIG1, INSR, INTS10, INTU, IPO9, IQCN, IQGAP3, IRAK1, IRS2, ISCU, ISG15, ISYNA1, ITGA10, ITGA3, ITGB5, ITGB8, ITIH6, ITPR3, JADE1, JADE2, JMJD1C, JUN, JUP, KANK2, KAT6A, KATNAL1, KAZALD1, KDELR2, KDELR3, KDM2A, KDM5D, KDM6A, KDM6B, KDM7A, KDR, KHNYN, KIAA1191, KIAA1217, KIAA1671, KIF11, KIF13A, KIF14, KIF15, KIF18A, KIF18B, KIF1C, KIF20A, KIF20B, KIF22, KIF23, KIF2C, KIF3C, KIFC1, KLC1, KLF10, KLF11, KLF13, KLF3, KLF4, KLF9, KLHDC10, KLHDC4, KLHL18, KLHL24, KLHL7, KLK10, KLK7, KMT2A, KMT2C, KMT2D, KMT2E, KNL1, KNSTRN, KNTC1, KPNA1, KPNA2, KREMEN1, LAMA5, LAMB2, LAMP2, LARP1B, LASP1, LDB1, LDHA, LDLR, LENG8, LGALS1, LGALS3BP, LGALSL, LIMK2, LIMS1, LIN52, LMCD1, LMNB1, LMNB2, LNPEP, LOC102724594, LONP2, LPCAT3, LPP, LRMDA, LRP1, LRP8, LRRC17, LRRC37B, LRRC42, LRRC59, LRRC8A, LRRC8B, LRRFIP1, LRRFIP2, LRRN1, LSM4, LTBP2, LVRN, LY6E, LYPLA1, LZTS1, LZTS3, MACROH2A1, MAD2L1, MAGED2, MAGOHB, MAMSTR, MAN1B1, MAP4, MAP4K4, MAP7D1, MAPK10, MAPK1IP1L, MAPK8IP3, MAPKAPK5, MARCHF8, MARCKS, MAST2, MAST3, MATN2, MAX, MBP, MCEE, MCF2L2, MCM10, MCM3, MCM4, MCM5, MCM7, MCM8, MCU, MCUB, MDK, MDM2, MED12, MED29, MED4, MEF2D, MELK, MEST, MEX3C, MFAP5, MFF, MFSD12, MGAT4B, MGAT5, MICALL1, MIDEAS, MIDN, MKI67, MKNK2, MLLT6, MMD, MMP14, MMS22L, MN1, MND1, MORC3, MOXD1, MPHOSPH9, MPRIP, MR1, MRGBP, MRGPRX3, MRPL3, MSANTD3, MSH2, MSH6, MSL1, MSMO1, MSRB3, MT-ATP6, MT-ATP8, MT-CO1, MT-CO2, MT-CO3, MT-CYB, MT-ND1, MT-ND2, MT-ND3, MT-ND4, MT-ND4L, MT-ND5, MTA2, MTCL1, MTCL2, MTHFR, MTURN, MUC1, MUC16, MVD, MVK, MX1, MXI1, MXRA5, MYBL1, MYBPC2, MYC, MYD88, MYEF2, MYEOV, MYH15, MYL12A, MYL12B, MYL9, MYO15A, MYO18A, MYOF, MYSM1, MZT1, MZT2A, MZT2B, N4BP1, NAA25, NAMPT, NAP1L1, NAPG, NASP, NAV1, NAV2, NBL1, NCAPD2, NCAPG, NCAPG2, NCK2, NCOA2, NCOR2, NDC1, NDC80, NDRG3, NDRG4, NDUFB11, NEB, NEDD4, NEIL3, NEK2, NEK7, NEURL1B, NEXMIF, NF2, NFAT5, NFATC2, NFIB, NFIX, NFKBIA, NFKBIE, NFYA, NGFR, NINJ1, NIPAL3, NLGN4Y, NME1, NME4, NNT, NOG, NOL6, NOTCH2, NOVA1, NPAS1, NR1D2, NR1H2, NR2F2, NRP2, NSD2, NSRP1, NUCB2, NUDCD2, NUDT15, NUDT16, NUDT3, NUDT5, NUDT6, NUF2, NUMA1, NUP107, NUP58, NUP85, NUSAP1, NWD1, NXF1, NXPH3, OAS1, OAS2, OAS3, ODF2L, OGA, OGDH, OGFRL1, OLFML2A, OPTN, ORC1, ORC6, OS9, OSBPL3, OSTC, OTOGL, OTUD4, OXCT1, OXTR, P2RX7, P4HA1, PANK3, PAQR4, PARM1, PARP10, PARP12, PARP14, PARP3, PARP9, PAWR, PAXIP1, PBK, PBXIP1, PCDH1, PCDH11Y, PCDH18, PCDH9, PCDHA10, PCDHB11, PCDHB12, PCDHB14, PCK2, PCLAF, PCNT, PCYOX1, PDCD4, PDE4A, PDGFB, PDGFC, PDGFRB, PDIA6, PDIK1L, PDK1, PDK4, PDLIM2, PDLIM5, PEDS1, PEG10, PELI1, PER1, PEX12, PEX6, PFKFB4, PGAP4, PGK1, PGM3, PGPEP1, PHB2, PHC1, PHEX, PHF1, PHF19, PHF8, PHKB, PHLDA1, PHLPP2, PHTF2, PI4KB, PID1, PIK3C3, PIK3IP1, PIK3R3, PIM1, PIMREG, PINK1, PIP4K2B, PKD1, PKMYT1, PKP2, PLAC8, PLBD1, PLBD2, PLCD1, PLCD3, PLCG1, PLCG2, PLD3, PLEKHA1, PLEKHA8, PLEKHB1, PLEKHH2, PLEKHM2, PLEKHO2, PLK1, PLK2, PLK4, PLOD2, PLSCR1, PLSCR4, PLTP, PLXNB2, PMEPA1, PML, PMP2, PNMA2, PNRC1, POC1A, POFUT4, POLA2, POLD3, POLE, POLE2, POLG, POLH, POLQ, POLR2L, PON2, POU6F1, PPDPF, PPFIA4, PPIA, PPIB, PPP1R3C, PPP2R5D, PPP4R1, PPP4R3A, PPP4R3B, PPP6C, PREPL, PRIM2, PRKCA, PRKD2, PRKDC, PRKG2, PRMT2IP, PRMT5, PROCR, PRPF38A, PRR11, PRR12, PRRC2A, PRRC2B, PRRX1, PRTG, PSMA1, PSMA3, PSMC6, PSMD14, PSRC1, PSTPIP2, PTBP2, PTCH1, PTCHD4, PTGS2, PTMA, PTP4A2, PTPN11, PTPN12, PTPN23, PTPN4, PTPRB, PTPRK, PTPRS, PTPRT, PTPRU, PUM1, PURA, PVR, PYGL, RAB11B, RAB22A, RAB3B, RAB6B, RACGAP1, RAD18, RAD51AP1, RAD54L, RAI1, RALGPS1, RAN, RANBP17, RAP2A, RAP2B, RAPH1, RASAL2, RASSF9, RB1, RBBP8, RBCK1, RBL1, RBL2, RBM3, RBM4, RBX1, RDH11, RECQL, RECQL4, REEP2, RELT, RETREG2, RETSAT, RFC3, RFC5, RFWD3, RGL2, RGMB, RGS17, RGS3, RHBDF2, RHBDL2, RIC1, RIC8B, RIMKLB, RMI2, RMND5A, RNASEH2B, RNF103, RNF125, RNF133, RNF145, RNF150, RNF152, RNF185, RNF19A, RNF19B, RNF213, RNF38, RNF40, RNF44, ROBO1, RPAP1, RPL15, RPL21, RPL22, RPL22L1, RPL26, RPL36A, RPL4, RPL5, RPL6, RPL7, RPL9, RPS15A, RPS16, RPS24, RPS25, RPS3A, RPS7, RPSA2, RRM1, RRM2, RRM2B, RRP12, RSBN1, RSRC2, RSU1, RTN2, RTN4, RTN4RL1, RTRAF, RXRA, RYBP, S100A10, S100A6, SAAL1, SACM1L, SAMD9, SAP30, SAPCD2, SARS1, SASH1, SC5D, SCLT1, SCRIB, SDC3, SEC11A, SEC13, SEC22B, SEC61B, SEC61G, SELENOM, SEM1, SEMA4B, SEMA6C, SEPTIN2, SERINC1, SERINC3, SERPINB1, SERPINB6, SERPINB9, SERPINE2, SERTAD2, SESN1, SESN2, SETD1B, SEZ6L2, SFMBT2, SFPQ, SFXN5, SGCE, SGK1, SGO1, SGO2, SGTB, SH3PXD2A, SHC2, SHCBP1, SHFL, SHISA5, SIDT2, SIN3B, SIPA1L3, SIRAL2, SIRPA, SIVA1, SIX1, SKA1, SKA2, SKA3, SKAP2, SLC12A7, SLC15A3, SLC16A14, SLC16A3, SLC20A2, SLC25A3, SLC25A39, SLC25A5, SLC25A6, SLC27A3, SLC35A1, SLC35A5, SLC35D1, SLC38A1, SLC38A10, SLC39A8, SLC3A2, SLC43A2, SLC44A2, SLC48A1, SLC4A2, SLC7A11, SLC7A5, SLC7A6, SLC9A1, SLC9A6, SLFN13, SLITRK5, SLMAP, SMAD2, SMAD4, SMARCC2, SMARCE1, SMC1A, SMC2, SMC4, SMC6, SMCHD1, SMCO2, SMCR8, SMIM15, SMO, SMS, SNRPA1, SNRPD2, SNX2, SNX3, SNX33, SNX5, SNX9, SOCS2, SOCS3, SORBS2, SOX4, SOX5, SPAG5, SPARC, SPATA18, SPATA20, SPATS2L, SPC24, SPC25, SPDL1, SPEN, SPOCK1, SPPL3, SPRYD3, SPTAN1, SPTBN2, SPTBN5, SPTLC2, SQLE, SQSTM1, SRD5A1, SREBF1, SREK1, SRF, SRP9, SRPRB, SRRM2, SRSF10, SRSF3, SRSF4, SRSF5, SRSF6, SSBP3, SSR3, SSUH2, SSX2IP, ST3GAL2, STAG2, STARD13, STARD4, STARD9, STAT1, STAT3, STAT6, STC1, STIL, STIM1, STIM2, STK17B, STK32C, STMN1, STRAP, STT3B, STX16, STX2, SUB1, SUCLA2, SUFU, SUGP2, SUMO2, SUMO3, SUSD5, SUSD6, SUZ12, SYNJ2, SYVN1, TACC1, TACC2, TACC3, TACR1, TAF1D, TAFA2, TAPBP, TARBP1, TAS2R14, TAS2R20, TBC1D13, TBC1D9, TBXT, TCAIM, TCF19, TDRD3, TDRKH, TEAD1, TENT5A, TET1, TEX10, TEX14, TFDP1, TFRC, TGFA, TGOLN2, THAP12, THBS3, TIAM2, TICAM1, TICRR, TIMELESS, TIMP2, TK1, TKT, TLCD3A, TLE1, TLE2, TLE5, TLR3, TLR6, TM4SF1, TM7SF3, TMA7, TMCC3, TMEM123, TMEM140, TMEM158, TMEM164, TMEM165, TMEM167A, TMEM167B, TMEM170B, TMEM181, TMEM184B, TMEM43, TMEM59, TMEM94, TMEM97, TMPO, TMSB10, TNFRSF10A, TNFRSF10B, TNFRSF10D, TNFRSF12A, TNFRSF14, TNFRSF1A, TNFSF9, TNK2, TNRC18, TNRC6B, TNS2, TNXB, TOB1, TOB2, TOMM34, TOP2A, TOPBP1, TOR1AIP1, TP53, TP53I11, TP53INP1, TPBG, TPCN1, TPD52, TPI1, TPM4, TPP1, TPPP, TPRG1L, TPX2, TRA2A, TRA2B, TRAM2, TRANK1, TRERF1, TRIM22, TRIM32, TRIM38, TRIM47, TRIM56, TRIM8, TRIOBP, TRIP13, TRMT2B, TRO, TROAP, TRPM4, TRPV4, TSEN15, TSLIG3A, TSPYL1, TSPYL2, TTC28, TTC3, TTC7B, TTK, TTL, TUBA1A, TUBB6, TUFT1, TVP23C, TXLNB, TXNIP, TXNL4A, TYMS, U2AF1, UAP1, UBA6, UBA7, UBASH3B, UBB, UBC, UBE2E3, UBE2G1, UBE2H, UBE2L6, UBE2QL1, UBE2V1, UBQLN2, UCKL1, UFC1, UGDH, UGGT2, UGP2, UHRF1, UHRF2, ULK1, UNC5C, UQCRB, UQCRFS1, UROS, USP11, USP12, USP15, USP22, USP53, UTP14C, UTP25, UVSSA, UXT, VAMP2, VASP, VAT1, VCL, VCPIP1, VDAC1, VEGFA, VIM, VLDLR, VMP1, VPS26B, VSIG10, VSIR, VWA1, VWCE, WASF2, WASHC2A, WBP1L, WBP2, WDHD1, WDR33, WDR62, WDR76, WDR86, WFDC1, WIPF2, WNK1, WNT10A, WNT7B, WSB1, WSB2, WTIP, WWC2, XAF1, XPC, XPO1, XRCC2, YARS1, YPEL2, YWHAB, YWHAQ, ZBTB10, ZBTB20, ZBTB4, ZBTB7B, ZC3H3, ZC3H7A, ZCCHC14, ZDHHC20, ZDHHC9, ZEB2, ZER1, ZFHX3, ZFP36, ZFP36L1, ZFP64, ZFP90, ZFPM1, ZFYVE1, ZFYVE9, ZGRF1, ZHX2, ZMIZ1, ZMIZ2, ZMYM3, ZNF117, ZNF148, ZNF207, ZNF219, ZNF337, ZNF33B, ZNF367, ZNF395, ZNF426, ZNF429, ZNF431, ZNF433, ZNF44, ZNF442, ZNF462, ZNF492, ZNF519, ZNF532, ZNF558, ZNF587B, ZNF609, ZNF615, ZNF627, ZNF646, ZNF680, ZNF727, ZNF732, ZNF736, ZNF737, ZNF738, ZNF75A, ZNF808, ZNF836, ZNF844, ZNF860, ZNF862, ZNF878, ZNF91, ZNFX1, ZNG1F, ZSWIM6, ZSWIM8, ZWINT
Column: DataSheet_1.xlsx-Supp_Table3-Unnamed_1
Caption: to assess in vivo efficacy of SINE compounds, with molecular characterization of post-treatment tumors (**Supplemental Figure S1**)  Click here for additional data file

Paper: PMC9434827 (part 2 of 2)
